Gene lists read by software from the paper's tables and supplementary files (Rummagene). Names were converted to human gene symbols, whatever the organism studied; row order is not kept.

Genes (160): GDF15, PIK3CB, ARL15, PITPNA, CLDN10, GDE1, SACK1B, HK2, CORO2A, MYOF, NUCB2, GLIS3, ANXA4, SIGLEC6, ELL2, KRT19, CRYBG1, ABHD3, CBLB, SASH1, ERO1A, UGP2, TBC1D4, SACK1D, OTOGL, RANBP2, HMG20B, KIAA1217, GPT2, LEP, SCAP, LIMCH1, EZR, ANGPT2, LARP4B, ATP2C2, DGKZ, TGFB1, MTNR1B, MFSD12, NABP1, CDO1, FLNB, ZMYND8, PTPRM, CCSAP, IGSF5, CGB3, DOCK5, FANCA, NRIP1, PLEKHA5, MTHFD1L, TENM3, AFAP1, ACER2, NECTIN4, SCARB1, MXI1, BRAF, ARHGAP45, GRHL1, SFXN3, PRKCZ, ENG, PPP3CA, H4C8, RYBP, PAG1, PIK3C2A, STK24, ARRDC3, EXT1, HMGN3, GSE1, FMN1, CCP110, HTRA4, SEMA4B, HSD3B1, GRAMD1B, HERPUD1, FAM184A, FN1, JPT2, ARHGAP10, NEURL1, WWOX, CALM1, HSDL2, MICAL3, SHANK2, FSTL3, PLIN2, GATA3, FLT1, COL3A1, MAP3K8, UBASH3B, KISS1, ARID3A, KIF2A, MTUS1, LYN, SLC38A9, ZNF331, LRRC1, P4HA1, GNA12, TET1, ERRFI1, LIMD1, INHBA, DDX5, FGD6, SLC43A2, SYNJ2, PRKD3, GREM2, ACTG1, BASP1, SLC16A3, RDH13, SH3PXD2A, DNAJB6, PSG8, SAT1, COTL1, SPATA9, AGPAT5, QKI, PLXDC2, UBR1, ZNF626, SH3BP5, RALB, KMT2E, EBI3, NPEPPS, PAPPA2, NMT2, FAM120A, ATP2B4, FRMD4A, PIP4K2A, RPS6KA5, SECISBP2L, CNN3, NCOR2, MAP3K13, DENND4A, FHIT, CGA, MID1, PARP8, ZDHHC14, SERPINB9, ZNF114, MAN1C1, OBSCN
Column: 41588_2023_1647_MOESM3_ESM.xlsx-Supplementary_Table_2a-Supplementary_Table_2a_STB_stage_specific_DEGs_early_pregnancy_up_regulated

Genes (160): ZNF462, YTHDC1, ASAP1, MORC4, TRAF3, TCHH, ACOXL, GAS7, CATSPERB, RAB3B, ZBTB20, ARB2A, TAF7, MFSD2A, GPR78, PTPRJ, AFF3, PRR14L, TIMP2, PHYHIPL, DPYD, CEMIP2, FUT8, ANK3, RRAS2, BTBD10, SGPP1, IGF2BP3, RSU1, NEB, PLEKHA7, SMOC2, DIAPH2, CSH2, FBLN1, HPGD, STARD13, ANO2, GPC3, MOB3B, MICU3, EMP2, THSD7A, ANXA1, EHBP1L1, NRCAM, AUTS2, PGF, RAP1GAP2, MAPK8, SNX9, NFAT5, MYO9A, RASAL2, STRA6, KRT23, BDP1, AKAP13, CCSER2, KAZN, NEK7, HECW2, GRK5, DNMT3A, MC1R, TMEM168, MAP4K3, TMEM108, SLC44A2, TLK1, STK17A, ST3GAL6, DAAM1, SOS2, HSD17B1, DENND2B, CLMN, ZNF362, CSHL1, TNS4, DTNB, PICALM, GDA, MAP7D3, ATF7IP, CYTH3, PLAC1, LVRN, STX7, SCAPER, ADAMTSL4, GDPD5, ERBIN, TIAM1, PLCB1, ZNF117, CDYL2, SEM1, RORA, FBN2, PDLIM5, EEA1, NIN, CSH1, TNS3, KIAA1549, FGD4, CNOT12, SLC20A1, FLT4, NR3C2, MYLK, SVEP1, SGMS1, PID1, POSTN, MVB12B, WNT2B, FMNL2, TRPV6, RAPGEF2, MGAT5, CTBP2, FRS2, USP9X, TRAK1, ARHGAP42, PLPP3, SLC23A2, HYCC1, ULK4, CREB5, CORO6, KIFC3, MED13L, GNGT1, IQGAP2, CABLES1, KALRN, AHR, SON, PAPPA, CDYL, PPP2R3A, COASY, IGF2BP2, BPGM, CLIC5, THSD4, GSK3B, NCMAP, PTPN3, USP33, PLCL2, PIP5K1B, EXPH5, TRMT9B, JUND, SESN3, SLC16A4
Column: 41588_2023_1647_MOESM3_ESM.xlsx-Supplementary_Table_2b-Supplementary_Table_2b_STB_stage_specific_DEGs_late_pregnancy_up_regulated

Genes (2473): TAB3, NIPBL, SCP2, NLRC5, GOLM2, OTUB2, CAB39L, GRK5, GPX3, SPRED2, FAM149A, ZDHHC14, WWC2, NSMCE2, PXN, ZFAT, COASY, PAK2, PPP4R3A, JADE1, AUTS2, N4BP2, CKAP5, COX6C, TWSG1, WASL, USP46, AHR, ISYNA1, ASAP1, XPO1, WWOX, PXK, NCOR1, SLC49A4, ITPK1, FARP1, UBE2G1, PRKCZ, SACK1B, GNAI1, CHEK1, PGP, DACT2, CCSER1, GCNT1, PCCA, FMR1, RAD21, PKIA, TAFA2, LARP4B, ALDH7A1, HMGB2, KIDINS220, FHDC1, CDYL2, PDCD6, PSTPIP2, UVRAG, PRKCE, MAP4, NEIL3, SCAI, SYT12, ACER3, ZFAND3, ULK2, NUFIP2, FCGR3B, RBM6, SPPL2B, GLCCI1, LAMC1, VGLL4, PUDP, TICRR, TRERF1, PSG7, KDM1A, BMAL2, CMTM8, FBRSL1, HIVEP1, PHTF1, ZSWIM7, FMNL2, MSH5, POU2F1, KIAA0513, INHBA, MAP2K6, NRK, WSB1, EIF4G3, CRTC1, RBMS3, YTHDC1, PCSK5, CMIP, KIAA0586, PPARA, BCL6, AKAP13, ZNF440, SLC35B4, SMYD3, DENND1B, IGF1R, AMZ1, LARGE2, VPS36, MGLL, TFDP1, IL1RAP, LIMCH1, DCBLD2, SHOC2, NUP155, AFG2A, FAM117B, ITGB6, KPNA6, PDE10A, PCOLCE2, PTPN4, RNF149, CDC27, PRKCH, CPAP, GSTA3, IGSF5, CLDN10, TRIM40, MED13, ACOX1, PSMD11, LGALS3, PTPN21, OLAH, STEAP4, CSNK1E, TASP1, FOXP1, TBC1D19, COL5A2, PUS7, BNIP3L, CPVL, DIPK1A, PHF8, TTC28, STAU2, HSPD1, LMBR1, ATF7IP2, ABCD4, NRP2, MTOR, NTN1, SEMA4D, PUM2, SLC40A1, HCLS1, SNX4, CYFIP1, ICE1, SKA2, GADD45G, PHF20, DLGAP2, PREP, DAB2IP, INF2, GMCL1, SESN1, CYP11A1, TMOD3, PDSS2, HIPK2, ZNF93, MRE11, KLHL5, FBXW5, GATA2, DOCK1, HEATR5B, NMNAT2, TEAD4, CCNF, TNRC6B, ERO1A, EXOC4, CHST12, TEAD1, VASP, RGPD2, FNBP1L, RASA2, SGSM1, ACACA, TBX3, YWHAZ, PBX1, KNTC1, VWA8, ZFAND5, B3GALNT2, MICAL3, YLPM1, SMC3, KAZN, CCDC69, VGLL1, TPM1, PTPN9, FBXW7, FAM171B, ANKRD36, RNF43, CSGALNACT1, PDCD4, SPPL3, PPP1R12C, TNK2, BACH1, SMCHD1, SRSF10, SAT1, DNAJC3, GALNT11, DPY19L3, PITPNC1, PRKCI, PDE4D, TBL1XR1, ERV3-1, TET1, FOXO3, EGLN3, PSMD1, CPM, ZNF236, TACC1, TMTC4, CARD8, SGTA, URI1, H4C8, CBX4, L3MBTL3, OBSCN, LRPPRC, SLC11A2, SLMAP, ABHD17C, RNF11, UTRN, D2HGDH, MAN1A2, RAB9A, TNIK, ZKSCAN1, SNX29, SPIRE2, TCP11L2, MCM9, BAZ1B, TIMM23B, BTAF1, RASAL2, KIF15, CCDC200, CERT1, ANAPC5, CAMTA1, DIAPH2, RAB21, ADM, WASF2, RHOBTB3, DMXL1, RB1CC1, VPS13C, SHCBP1, PIP5K1B, GNAS, BAZ2A, CELSR1, ZNF718, CDK5RAP2, SSH2, PALS1, DYNC2I2, MYO19, MID1, DISC1, CPAMD8, ATG9B, CEP85L, CHODL, DZIP1, CCNL1, UPF3B, STK25, ZDHHC20, PRKDC, TBC1D14, MAPK8, BIN3, BUB1B, SGPP2, FAM184A, TCF7L2, UBXN4, PGAP1, GLTP, PAFAH1B1, PSIP1, TSEN2, USP10, HERC4, SCYL2, SLC15A1, NCAPD2, ZNF732, SNX27, CDK1, MASTL, SLF2, SCARA3, PDLIM5, ATR, GFPT2, FANCB, CASP4, CCR7, PRIMPOL, CTSC, LHPP, ABTB2, P4HA1, GALNT2, PLPP3, FANCL, SLC23A2, MBD3, ZNF69, MAGI1, FER1L5, EIF2AK2, ARHGAP26, PPP4R2, TTC17, MYLK, SMARCA2, MGMT, GABRA3, APLP2, BBX, PTDSS1, SPINK5, RYK, CTPS1, PTK2, FLOT2, PTPRM, SLC39A8, ABCG1, PRRC2B, MROH1, PPP3CA, SHPRH, MOB3A, LAMB1, SPAG17, ANAPC1, ATP11C, BTBD10, PRKN, SUZ12, ERP44, GATA3, ERCC6L2, ATP8B4, PALLD, MCM10, STX6, RAB11FIP4, SLC2A12, FSTL3, REXO1, GOLGB1, TCF12, CEP128, MAGED1, ARL15, NRP1, ITIH5, RUFY3, CTDSP1, ACAD11, SLC38A1, UBE2I, ADGRG1, TBC1D23, INSIG1, GTSE1, CTSL, NHSL1, ZNF697, WWP2, PARPBP, CCDC125, CCSER2, TMEM108, HIBCH, KNL1, BLTP2, ANTXR2, ATP8B1, CSNK1A1, TLE5, ACIN1, CTDSPL2, PABPC1, SLC25A25, RNF168, ZNF432, STK40, MAP2K1, PANK2, SIPA1L3, POLA1, RYBP, CFDP1, C21orf58, SLC13A4, RERE, DPEP2, HSD17B12, CTCF, SLC9A7, CLCN3, RABL6, HDAC8, VKORC1L1, SERINC5, PLCB1, PRMT7, GULP1, AKIRIN2, HSDL2, SYCP2L, ANKFY1, PSMA1, FBXO31, ZFP36L1, ARGLU1, CEP43, HSD17B1, DGKH, ARHGAP18, GPCPD1, GPSM2, SUPT16H, IQGAP2, CECR2, SCMH1, SLC29A2, BCAT2, CALCOCO1, ADAM10, ADD3, LIN9, CDKN1C, PHACTR2, ISM1, QSER1, PSMD14, EDEM1, SERTAD2, CKAP2L, TTF2, ARHGAP24, PAPPA2, SDK2, SLC7A1, HAP1, MSI2, COPA, RABGAP1, NSD2, COQ4, NUPR1, UBTD2, ZNF519, TBL1X, ATAD2, STON2, SPTAN1, IGF2BP2, ARHGAP17, POU2F3, EXT1, ARHGAP11A, APLF, ARHGAP5, RAB5B, ZSWIM8, NLK, CLIP4, TNFRSF21, DCAF6, WDR86, ZFAND6, AP1G1, CCM2, HELLS, CDC42SE1, MTR, WNK2, DNMT1, MREG, U2SURP, DHX15, ZFX, EBP, DDHD1, CEP83, PSG4, HK2, CDC42BPG, GAS2L3, CHMP4B, ARHGAP28, CFLAR, MALRD1, PRP4K, ALOX5, GPT2, IWS1, GLDC, CRACD, BARD1, ANXA4, MBNL3, ARID4B, SETD3, PCDH11Y, KIF2A, CPPED1, ZNF207, RAPH1, CNOT10, NCAPH, RABGEF1, SEMA6A, MACROD2, BRWD1, JAK2, SPACA6, RAD54L, MCM7, FBN1, TMEM150C, ABHD5, BCORL1, TUBGCP3, BLM, CNKSR3, CENPK, TYMS, GPNMB, FGGY, SMG1, BMAL1, ITGA5, ABCC1, EXO1, DHX35, SNX5, CDK6, CCSAP, FOSB, FLT1, HMG20B, CCDC146, KCNN4, PLEKHB2, CPSF6, MPHOSPH9, SQSTM1, GMPS, PIDD1, ZNF780B, MAD1L1, VSTM5, TAF1D, MFAP3L, ACER2, TOP2A, PRTG, HS6ST1, AP2A2, LPIN2, CBR4, ZNF10, CSE1L, KANTR, ATP2C2, NAP1L1, SMIM14, GSR, ANKRD30A, RHPN2, ACSS1, NFATC2IP, MKI67, EEA1, CWC25, DDX6, THOC1, IFT88, AP2A1, GDA, APP, GPD1L, NUP205, KPNA2, VEZT, MICU3, CHFR, RBM41, ESR2, IFT74, BZW2, NECTIN3, PARD3, NAA25, PELI1, RNF10, RGS3, ANAPC4, ZNF462, ETS2, AHI1, P3H2, SIRAL2, ITPRID2, PCP4, MS4A15, TOM1, DAZAP1, TUFT1, PTPRG, ZIM2, CEP290, COMMD1, FNDC3A, RACGAP1, USP37, ARFGEF3, DAZAP2, MIS18BP1, IL6ST, PRRC2C, DAB2, ARID5B, F5, NFE2L3, RHBDL3, TMEM117, DENND2A, SNX6, EPB41L4A, DHRS9, ADAMTS1, FAM185A, NFKBIA, GMEB1, PKN2, MLLT6, TMEM74B, CASP8AP2, PTBP2, STARD13, PAXX, EYA2, PHF14, IQCB1, SLC44A5, ENDOD1, SYNJ1, AGBL4, WWC1, FANCC, MOCOS, AGPAT5, TNFRSF10B, IFI6, DST, TCAF1, ZNF90, MARCHF3, MTMR4, ZMYM1, ABHD18, DDX46, CLMP, XPR1, UBR2, ADGRL3, LRP2, HILPDA, CENPC, TRAP1, NCK2, WIPF2, CCDC14, TGFBR1, PDE7A, QSOX1, MDC1, GHR, ZDHHC3, UBE2K, STRBP, NOCT, FOXK1, BRD2, ULK1, PSG6, FHIP1A, G2E3, SRGAP2B, ROCK1, KLHL42, BAIAP2, ZNF730, BRIX1, YEATS2, ILF3, CLIC5, RHBDD1, CYTH1, SKI, ECT2, USP8, TAF4, FIRRM, PNKD, TNPO1, DHX36, NUMB, GNPTAB, TXNRD1, NCOA1, ANKRD11, ORC6, DIAPH3, RAD54L2, FBXL5, MIB1, SNX2, UBE2Q2, DNMT3B, PPP2R2B, MPP1, PLEKHA6, SRCIN1, SIGLEC6, SLC1A3, ZC2HC1A, CD46, ZDHHC17, ERCC8, CRYBG2, ITGB3, VPS35L, FUS, E2F7, CHEK2, USP12, TRIM55, PPP5C, ZFYVE19, ZNF217, NREP, CENPF, EIF1, SLC2A3, CMTR1, MGA, KPNB1, C1QTNF6, SLX4IP, NISCH, CEP192, HMGB3, IRS1, DCBLD1, AURKB, ZNF431, RSRC2, DENND1A, SH3TC2, CYRIA, PLK4, HELZ, CLDN1, ELF2, SAE1, PFKFB4, LRP1, RBPMS, TENT4A, SLC27A2, CBR3, OXR1, TFPI, CHCHD6, AR, LPCAT1, EP300, AGO2, CDC7, DOCK8, AHCYL2, RB1, PTCD3, FLNB, FBXL17, CHSY1, MCTP2, RAB11FIP3, ANXA11, L1TD1, CTNNBIP1, ATP8A2, STRN, ZNF525, TTC21B, GDPD5, KDM5A, VCP, LNX1, KIAA1328, TCF7L1, FOXN3, FAF1, MAP3K8, SEMA3B, DPP4, HSPBAP1, HAUS8, ZNF208, LYPLA1, MLLT1, NXF1, N4BP1, SEL1L3, H2AC6, PREX1, LAMA3, HMOX1, QKI, SUFU, LYN, PIK3C2B, RNF144A, HIC2, GTPBP1, KIF23, BANP, PIK3C2A, WDR45B, AMMECR1, SMS, PCED1B, DLG5, TOM1L2, CEP152, KIF21A, B3GNT5, TNRC18, SLC35D1, NFAT5, ARHGAP11B, OPN3, BCL9L, VPS37B, GASK1A, KIAA0040, ACSL3, MBNL2, TFRC, IP6K2, UBE4B, CLNK, TMEM91, STK38, USP34, DUSP9, ERC1, RALGPS1, TMEM120B, PAPOLA, SNAP91, TENT5A, CDCA8, SH3GLB2, RFX7, ERVW-1, GABARAPL1, CRIM1, FMN1, UBAP2, GRK3, FHIT, NCAPG2, RAP1B, TRIM25, MKLN1, NUDT4, LEP, KMT2A, PAK1, GALNT18, MCM3, RGL3, CGB3, HK1, PTPN14, LONP2, DAP, SRSF2, AKAP9, CCDC6, KIFC1, MLPH, FHL2, DSP, SEMA6D, EFHD1, PSG8, KRABD1, TBC1D5, SMURF1, GEN1, EHMT1, DPY19L1, SLC25A13, ADGRG6, UNC13C, RAPGEF1, CARMIL1, CELF1, NUP210, BMP7, GLI3, DEPDC1B, HPCAL1, PIP4K2A, NAV1, ZCCHC8, LARP1, ACYP2, CORO2A, TP53BP2, ATP6V0A1, TBC1D30, CCNDBP1, CCDC18, SAMD8, LHFPL2, MEF2A, MYCN, UST, SMAGP, MAP7D2, SLC16A12, PNP, HS3ST3B1, CYTH3, CYFIP2, NEURL1, ELMO1, PGAP2, DENND5B, ANKH, STAT5B, MAFK, CTNNB1, AGPAT4, AASS, FGD4, CEP295, MTUS1, LSS, PLEKHA5, INPP5B, STIL, CHTF18, FBXL18, STMP1, ATRN, RAB11FIP1, RAB8B, NUP107, PPP2R3A, CMYA5, LITAF, PLEKHG1, MAVS, CDK12, CPEB4, CLEC2D, GAK, ANKRD28, EPS8, RBM5, MYO5B, AKT3, LIG1, MYO6, FSTL1, PEG10, PRAG1, C2orf72, PTPRE, RSRC1, PNISR, MDFIC, ELL2, KLF13, TANC2, GAPVD1, KAT2B, NCF1, SKA3, HSD3B1, AATF, PUM1, BPGM, DNAJC5, PPP1R12B, PCNT, IFRD1, TLL1, CDK19, BRAF, MKNK2, DYSF, MED27, COPG2, EML4, GATAD2A, CEP70, PSD3, FBXO34, USP43, OSBPL9, FAAH2, PRKX, RCL1, OPTN, FERMT1, EHD3, CORO1C, GCNT4, CAMSAP1, LAMA5, CTDSPL, BCAT1, ATRX, MTMR7, TFCP2L1, DHX9, HMMR, GBE1, TPX2, KRT7, DHRS7B, SHTN1, FRMD4A, FOCAD, SACK1D, OSMR, ERBB2, TUT4, ATXN10, PDS5B, SESTD1, ZMIZ2, LCAT, GTF2I, OSBPL11, MVP, SPATA13, PKIG, NOP56, ITFG1, RASSF3, GPC5, DTNB, TGM2, ITPR2, ANKRD36B, SREBF2, MTA3, SPTBN1, MYO9A, PSG9, NCAPD3, WDR27, CDYL, ZFYVE9, PNN, DPP10, APMAP, SPIDR, NUBPL, GAREM1, NCALD, CSH2, RETREG1, INO80, UBR1, WDR7, EXOC2, ARHGAP21, ACSF2, AMOT, SCIN, NF1, ANXA3, CEP85, IL1RAPL2, TMC1, NDFIP2, SLC52A1, PTPN1, DPH6, KIF26B, EVA1A, GLIS3, PAG1, NUF2, APPBP2, GINS1, ERBIN, KIAA0319L, SMC4, ATN1, PSG11, MTARC1, IGSF1, DENND4C, TBC1D9, ZNF609, STX5, ITGB1, STX12, PRPF40A, SLC38A9, CAPN1, MYO10, FBXO33, TIMP3, RFC3, RIPOR2, PLEKHM2, PTPRA, SH3BP5, BIN2, ORC2, PTPN11, WDR26, NRG4, OXSR1, H3-3B, KIF16B, MAP3K13, IPO9, MARK4, ENPEP, CD2AP, C1orf21, NEDD9, BASP1, KIF13A, NEK1, ELF1, PRDM2, SYNJ2, ANK3, RAB3GAP1, PARVA, RFC1, THSD7A, SHANK2, TMEM161B, TAX1BP1, SVIL, TMPO, EPB41L3, RAB31, FRMD6, CPLANE1, PRSS12, MCUB, RIC8B, RECQL4, INPP4B, NMD3, CYSTM1, PPARD, SLC7A6, TNRC6A, BRDT, TNFAIP8, YTHDC2, MPP7, C3orf52, CCNB1, NECTIN4, LGR5, UHRF1, MSH2, ANXA6, CDC42SE2, MTHFD1L, ARID3B, WDFY2, NEMF, EDARADD, NCBP3, PPP2R5C, MYH10, TBPL1, VPS13D, SLC7A8, BPTF, MCU, CDK2, GRAMD2A, RBBP4, PCNX1, FAM151B, CALD1, RSU1, NGLY1, SVEP1, COL27A1, ACADVL, LRP5, BCL2L13, NUCB2, BCR, ADAM12, RILPL1, UBE3D, TESK2, KIF6, LDLR, ARHGAP10, POLD3, ALDH1A2, ACSL4, MICALL1, EPN2, ATP6V0D1, PISD, HNMT, POF1B, PLEKHA7, CASD1, CD24, SAMTOR, ATG2A, BLTP1, HOOK3, NFE2L2, INCENP, HNRNPA2B1, IARS1, DLG2, ATP10D, DERA, SERPINE1, HES2, CDC25C, TTK, MVB12B, UBE2B, ANO6, ANKLE2, NDRG1, SAMD4B, TOX4, VMP1, AOPEP, MGRN1, SPG7, IREB2, ZNF257, LDLRAD3, COA1, FANCD2, HOPX, MAPK1, KTN1, GPHN, RUNX1, PIWIL4, OTOGL, FBXO32, RIMKLB, NSMAF, ENG, CTNNAL1, GPR78, FGD6, NCAPG, RAI14, OLR1, ZBTB11, LIMA1, REEP3, BMPR1A, AZIN1, ABCA1, CAMK2G, PHACTR4, ITGB3BP, TGFBR3, RANBP2, TBCD, SLC6A8, DGKD, ZNF554, TIMELESS, PEAK1, CSPP1, PCNX4, TOPBP1, FAM13B, KDM6B, ROBO1, ITCH, ACTN1, MTF2, MFSD12, WDPCP, CDK11B, GRHL1, MED15, MORC4, CSF3R, UBA6, B4GALT5, LIFR, ZNG1E, CALM1, HMGN1, JPT2, OSBPL10, FUT8, KANK1, CD200, PDE4DIP, JAM3, MXI1, NEK6, FBXO11, RNF144B, SASH1, XYLB, YAP1, CSHL1, RERG, DENND2B, RALB, FERMT2, MELK, WIPI1, NAP1L4, STAG1, EIF4H, RAB3GAP2, AFG1L, PCGF3, NUP98, EEF2K, DIAPH1, PROSER2, SYNE2, MTCL2, NEDD4, UPF3A, PIK3AP1, GPC3, EXOC1, OPHN1, TRAK1, LGALS13, IQCJ-SCHIP1, FOXM1, SLC43A2, TMEM168, SLC2A1, SON, CMTM4, PHTF2, CTBP2, ANGPT2, TAF4B, HNRNPU, LRBA, RAB40C, SIAH2, ATAD5, SETD7, USP31, MAST2, STAG2, VAV3, TRIP12, ITGAV, MTSS2, GSE1, ARHGEF3, TLK1, POLE2, TRIM56, VCL, BLNK, PTPRK, THSD4, GLUL, TMEM154, RBMS1, PINX1, SELENOT, BTBD3, CLIP1, SHROOM2, STIM2, BNC2, ERVV-2, VPS37A, PGCKA1, XRCC2, OFD1, ANKDD1A, RASSF6, PLXNA1, KYNU, GALNT1, SLC13A3, GRAMD1C, SLC25A16, NOTCH3, AGAP3, GNG7, TPTE, DIP2C, PLPP1, BCKDHB, RALGAPA2, ST3GAL6, COL4A2, KDM2A, DGKZ, ARID1B, ABI1, PCDH11X, NR2F2, DNAAF9, ZRANB3, LMNB2, CHD2, TANGO6, ATP2B4, TRIO, MANBA, SLC35D4, MTMR10, DAG1, MTBP, TMEM144, TONSL, TBC1D1, RBM39, PPP6R2, OSBPL2, PLCG2, RTTN, HDLBP, HTRA4, NCKAP5L, SLC2A13, SPTLC3, MTAP, TFEB, BICC1, CBLB, NAPA, SH3BP4, MMD, P2RY6, SSPN, RRAS2, ARHGAP45, G3BP1, GNA12, TTC7B, DMD, ANKRD6, PNCK, ZBTB10, SGK1, CMAS, ZNF91, BDP1, ADCY9, RPIA, GUSB, SLC27A6, PLEKHG4B, MRTFA, TINAGL1, ATOSA, GCM1, KIF14, BCAM, PKIB, UBAC1, VPS54, INPPL1, SLC41A2, STIM1, RASGEF1B, FRYL, NAALADL2, SFXN5, PLXDC2, LRPAP1, NPLOC4, NFU1, RBBP7, LRRC1, ANKRD26, STK26, COL18A1, CHRM3, TMEM45A, PCMTD1, KIF13B, EGFR, KDM6A, ORMDL1, SIAH1, RAD18, BRIP1, HMGB1, CYP19A1, AGL, INTS7, ADCY6, PPP1R9A, CDC45, SLC25A37, SCCPDH, ARFGEF2, XPO6, CHPT1, NUP160, TOP1, PTBP1, C1GALT1, DUS2, DLG1, SIK3, ARHGAP30, DIP2B, ZYG11B, FANCM, SLC22A23, MEST, PABPN1, CDC14B, ABL1, CSH1, RPRD2, MYBL2, RAB3IP, RNF111, DHTKD1, NEK11, FRMD4B, FANCI, WEE1, MYOF, DNA2, GPBP1L1, ASXL1, SAMD4A, SFMBT2, GOLGA8B, TNS3, ADCY5, CREB1, ZNRF3, SUGP2, PPFIBP1, UHRF2, KATNBL1, DDX11, MND1, ROCK2, IGF2R, FYN, SQLE, CDO1, NEBL, UBE2H, KRABD5, MSH3, RNF145, SRRM2, MTCL1, ISM2, RDH13, CLMN, ARHGAP32, CYP2J2, TMTC2, NBEAL1, SND1, AMPD3, CPNE8, GH2, NCEH1, ZNF626, SIL1, PLEKHA8, FYB1, CD55, ZER1, PPP1R21, USP47, SH3KBP1, ACO2, FNBP1, CDCA2, BMP1, RIF1, AP3B1, CREBBP, TJP1, EPS8L1, MAPKBP1, AUH, YIPF4, MEIS1, GSDME, ADAMTS19, ZNF107, SERINC2, CERS4, GGH, MAPK4, BRI3BP, PPP1CB, SLC4A3, WAC, LRRK1, APELA, KIFC3, KIF4A, UNC5C, SLC19A2, TPR, NAV2, ARHGEF28, MRTFB, ATP7B, SIPA1L2, TDRP, RNF169, SIK2, GSTA4, DNAJC1, EVL, STPG2, AAK1, DLC1, ELL, CORO6, TNFRSF1B, ERBB3, BICRAL, XRCC5, POSTN, ERVFRD-1, CPT1A, FOXJ3, DHFR, NPAS3, PHYHIPL, ARL8B, PLXNB1, EPS15, ESYT2, SLBP, EIF2B3, UBA5, NEK7, SLK, PHLPP1, TRAF5, VPS13A, PPIP5K2, MAP4K4, CPXM2, WDHD1, SEPTIN11, CDC42BPA, NDC1, RABEP1, NPC1, DAPK1, MPDZ, SLC60A2, RBM47, PARP1, DSC2, NABP1, DENND4A, SLC7A2, ATP13A3, HIBADH, MBD5, WWTR1, UBAP1, ACOX3, ELF5, LIMD1, ZMYND11, RAB3B, ZNF765, ELOVL7, ADGRA3, RASSF8, LARS1, AIG1, KMT2C, DNAH14, XDH, MET, PFKP, ASH1L, SLC25A35, MCCC1, SLC2A11, TRPM7, NOP58, PRIM2, ZNF439, MAP7, ZNF721, GPR87, ENTPD1, GPR157, THADA, HS6ST2, PTPN18, SGO2, CDCA4, ATG7, RRM2, ACOT11, CLIC4, NHS, PNPLA8, MAP3K1, XYLT1, ITFG2, SLC25A29, SMC1A, ITGB8, PEG3, OSBPL3, DDX3X, DAP3, LUC7L3, TACC3, PRICKLE2, ATP11A, SDCCAG8, EIF4G2, CREB3L2, PEX14, ZNF704, TMEM164, SLC12A9, RTKN2, SASS6, MACF1, MYO1D, RGPD1, KSR1, ASS1, MAFF, KCTD20, DPF3, MTNR1B, CMC1, TMEM245, DZIP3, TSGA10, CHD6, AP1B1, PTPRJ, RAPGEF6, MAP3K20, RGL2, SEPTIN9, FAM169A, RAB17, AP1S3, ARHGAP23, PPP1R14C, PORCN, MARCHF6, ARHGAP8, LGALS14, SLC26A7, SH3BGRL2, OTUD7B, LGR4, CCDC150, MAP1LC3A, FAM43A, FAM120B, ASPM, PHOSPHO1, TPTEP2-CSNK1E, ENSA, PPP1R13L, SLC8A1, BAZ1A, BRD4, CDC42BPB, KIF11, SLC2A9, NHLRC3, HSPB8, ESRRG, TNS1, PHLDB3, PPM1H, PRR11, BAIAP2L1, MAOA, SMC6, MERTK, NECTIN2, ODF2, RNF217, OLA1, GPR160, PPCDC, CLYBL, GREM2, KIAA1671, CEMIP2, TANK, ZNG1A, PLCXD1, NRXN3, PTPN3, MYO7A, ATG10, RFC4, WWP1, ZNF518A, TENT4B, CCND3, NSD3, MARK2, EPS15L1, ETF1, IGDCC3, POLE, UBR4, SH3YL1, RGS6, PMS1, CPS1, CHAF1A, R3HDM1, DCP2, KCMF1, SYT7, MPZL1, NRIP1, PSG3, PAK4, ITGB5, CCNYL1, RHOBTB1, ANO10, PCSK6, EZR, EPHB4, RPTOR, TRPV6, CAPRIN2, IMMP2L, PGAP6, RBL1, RIOK3, GLDN, CADM1, INPP5F, SH2D4A, RPA1, ZGRF1, TEAD3, SLC24A3, MPHOSPH8, CENPP, NEDD4L, ZNF552, SETBP1, ASPH, CTTN, MAGI3, SKIC3, SLCO2A1, KANK4, PRKD3, SGO1, AGAP1, ZMYND8, SPC25, ITGA6, FZR1, BCL2, SUCO, CENPI, PIK3C2G, ITGB4, ATP6V0A4, PHKB, DEK, FXYD3, NR2F6, SCAP, SRGAP1, KIAA1217, MMS22L, FGFR1, SHLD2, TCHH, KCNA7, KIF18B, TBC1D2B, DBF4B, STOX2, CNN3, CKAP2, FBN2, SIN3B, PI4KB, TAF15, STXBP1, NID1, MTHFS, AFF1, JADE3, MAPK14, PSME4, DNAJC6, NPEPPS, CENPU, DNMT3A, TSC22D2, AFAP1, TCERG1, PRKCA, SOS1, TENM3, TBC1D32, ATF3, RP2, CLASP1, NRCAM, TBK1, WDR76, TRIOBP, SPAG9, PLCL2, PACS1, ERRFI1, FDX1, INSR, RPAP2, NDEL1, METTL8, DBF4, RBBP6, ATP11B, KMT5B, HDAC2, LPP, CA12, CDH1, IDS, PHF21A, KLRD1, JUND, RNF19B, USP42, PSD4, TMEM40, CMSS1, COBL, ZCCHC2, TMC5, FNBP4, ATP2B1, ST3GAL4, WDR6, MTSS1, SRGAP2, ATP6V1A, FOS, CIT, DLGAP5, POLQ, STXBP5, ACBD6, KIF18A, FANCA, KIF5B, ANXA1, TMEM62, FAR1, SLC25A36, NOX4, GREB1L, ATXN7L1, ZNF714, ESRRA, UBE2E1, TRPV4, CENPE, EGLN1, EHBP1, CALHM4, ILRUN, GPRC5C, BBS9, CEP57, HSD11B2, MYH9, CDKL5, CCDC85C, CAST, HERC2, SH3PXD2A, IQSEC2, KRT23, CAPZB, STAM, CD274, PLIN2, PPP1R1C, CUL3, CNNM2, ASPSCR1, CATSPERB, ST7, RGL1, CLDN14, CFAP96, LRRFIP1, FXR1, ZBTB38, DSC3, SLC45A4, ARHGAP42, WLS, SORBS2, SLC19A3, PPM1L, RFX6, CAMSAP2, TLE4, ERVV-1, MAGT1, GBP1, PAK3, HNRNPDL, CROT, MYO9B, SECISBP2L, AP3S1, P4HB, GABRE, FLYWCH1, GMNN, GRM7, CDK7, BTG3, PAEP, IDH1, HOMER1, CA8, GOLGA2, ZNF124, CSTPP1, AURKA, FRAS1, BABAM2, AKAP8L, SH3RF1, WDR70, SLC3A2, ADAMTSL4, NFIA, CREB5, TPST2, KIF20B, SMG6, IPO7, SNRNP70, ZXDC, SLC16A3, ZNF44, PLEKHA2, MAN1C1, SPINDOC, RNF115, KMO, TUT7, SLC19A1, KAT6B, KIF2C, LARGE1, PDPK1, GRAMD1B, ADAMTSL1, GRAMD2B, PRC1, ATG2B, PALM2AKAP2, RPS6KA5, RAD51B, SEMA7A, VRK1, SLC68A1, OAF, ATP13A4, NCOA2, CIP2A, CDIN1, ERN1, SPATA9, NUCKS1, SIPA1L1, PHLDB2, SLC9A1, ABCG2, RALGPS2, RAB10, CCDC88A, ARPC2, AK3, LVRN, PPFIA1, HPS5, EIPR1, UBR3, PGF, MOB3B, SKP2, TFDP2, CEP78, MBNL1, XRN1, NASP, SLC20A2, EPB41L5, SMC2, SCFD2, SERPINB9, MME, SLF1, CDCA7, GNB1, PPP1R13B, SGK3, TET2, MAP3K5, NUMA1, FDPS, RBFOX2, HUNK, PDLIM1, ETV6, BUB1, KIAA0319, ARG2, TJP3, FAR2, VCF1, CNOT1, ZFHX3, RRM1, MCCC2, CLSPN, JUN, EFNA5, CEP135, MDM2, ABCB1, SIDT2, CHST11, ADAMTS20, FNDC3B, SNX13, FBXW4, CARD16, DEPDC1, ZNF43, ZBTB46, PARD3B, BCAS3, MFSD2A, PC, GYS1, N4BP2L2, UBASH3B, MUC15, GON4L, DMTF1, PTPN12, MB21D2, CTSB, MGST1, ESF1, EGR1, EZH2, SPG11, TCAIM, TBCK, GNAQ, PACSIN2, TRIM33, GDPD4, COL4A1, PDE8A, TRRAP, TMEM266, MGAT5, JARID2, NUP58, VSIG10, IQGAP3, PARP8, LMO4, SH3PXD2B, RANBP17, ABHD3, UBR5, TGFB1, TM9SF3, SPINT1, STAT4, FCHSD2, APOLD1, USP25, ENAH, NKTR, SLC22A11, C2CD2, CSF2RA, SLC26A2, SLC4A4, MNAT1, TIAM1, MXD1, SRSF7, COLEC12, BAZ2B, TTC12, INPP4A, PSG2, PPARG, WRN, DIDO1, FAM107B, TLE1, TPK1, BNIP2, MEIS2, GIGYF2, DNAJC21, SESN2, TTBK2, DGKI, PAM, RREB1, OVCH2, SLC25A12, FOXK2, ATP6V1C2, JUP, GFOD2, E2F3, LMO7, GP6, GRIP1, SMYD2, SLC6A6, LMNB1, HECTD1, FAM89A, MAPK8IP3, STS, SCLT1, GNG12, CUX1, NPL, ZBTB7C, DSCAM, RCOR1, RBMX, TPM4, TC2N, MYBL1, PDE4B, POLA2, REL, ZFYVE16, HECTD4, ANLN, TP63, ANXA2, ANGPTL4, DNAH11, SSBP3, ZNF117, ARID1A, USP53, LAMA1, AEBP2, ANKHD1, ECHDC2, NMT2, TRAM2, EXPH5, EFEMP1, ACTR3, LRP8, ATF6, RICTOR, EXOC6, DOCK9, PTPRR, AKAP17A, AGPAT3, ZNF292, ICA1, ARID3A, SH3D19, RXRA, SLC1A2, EIF2AK1, GCNT2, PAIP2, TMEM116, ANKRD37, ZNF331, TIMP2, INTU, TSPAN9, STRA6, RIN3, ADAMTS6, SLC7A5, HHAT, PRDX6, COL21A1, ACTN4, RRBP1, CALM2, CACNA2D3, THRB, HDAC5, FBLN1, DTL, ASF1B, ST3GAL3, VGLL3, DAB1, NOSTRIN, APBB2, VRK2, EBI3, LNPEP, COTL1, MCF2L2, SEMA3F, SEC24B, CYRIB, PKD2, ZNF652, BRCA2, SUPT6H, LATS2, TTC19, PLA2R1, RAP1GAP2, SLC6A4, TMCO4, KLHL29, MINK1, ZRANB1, MGAT3, P2RX4, CFAP299, MAP2K4, SDK1, BACE2, RBM26, SNX10, FGFR2, ZNF367, COBLL1, KMT2E, ALPL, NDC80, GPC1, PSMC1, BTBD9, PHKA2, ESPL1, ADCY7, EXTL2, PLEKHH1, PAPPA, BRCA1, SCARB1, CEP250, TACC2, PTPRQ, NPAS2, NDUFAF6, KRT80, RNF103-CHMP3, RAPGEF2, TK1, ST3GAL1, TPD52, NUSAP1, SMARCC1, SFXN3
Column: 41588_2023_1647_MOESM3_ESM.xlsx-Supplementary_Table_4-Unnamed_6

Paper: PMC10864176 (part 1 of 2)
